Paper: PMC13739628
Source: Rummagene, which extracts columns of genes from supplementary tables. Genes are given as human symbols even where the study used another organism, and not in the table's order.

Column: v1.xml-Table_1-Gene
Genes (7): ATRX, CNKSR2, DDX3X, KDM5C, KDM6A, MAGEC3, PHF6
